Gene lists read by software from the paper's tables and supplementary files (Rummagene). Names were converted to human gene symbols, whatever the organism studied; row order is not kept.

Genes (10): CACNA1B, CDH1, CTCF, DNAH17, GATA3, MAP2K4, MAP3K1, PIK3CA, RUNX1, TP53
Column: high-throughput-07-00006.nxml--Mutated_gene
Caption: the TCGA project. The functional mutations were chosen at a cutoff of p<0.01. In **Table 1**  Top 10 of functional mutations in breast cancerPIK3CATP53MAP3K1CDH1GATA3RUNX1CTCFCACNA1BDNAH17MAP2K4

Paper: PMC5876532
